Paper: PMC12109557
Gene lists read by software from the paper's tables and supplementary files (Rummagene). Names were converted to human gene symbols, whatever the organism studied; row order is not kept.

Column: biomedicines-13-01144.nxml-Table_1-Gene
Genes (6): SELP, SMN1, CCL5, BMP1, TNFSF11, BMP2
